Paper: PMC12062861
Source: Rummagene, which extracts columns of genes from supplementary tables. Genes are given as human symbols even where the study used another organism, and not in the table's order.

Column: or-53-06-08905.nxml-Table_I-Unnamed_0
Genes (39): ATP5PD, CST3, EIF5A, ELOB, GDI2, GSTP1, HSPA8, LGALS1, LSM7, NDUFS8, NEDD8, NOP10, NPIPB3, NUTF2, OAZ1, PFN1, POLR2J, PRKDC, RPL11, RPL18A, RPL36, RPLP2, RPS10, RPS7, S100A11, S100A4, S100A6, SELENOT, SERF2, SNRPD2, SRGN, STK17A, SUB1, TIMP1, TYROBP, VDAC3, VIM, YWHAH, YWHAZ

Column: Supplementary_Data2.pdf-0-Gene
Genes (22): ATP5PD, EIF5A, ELOB, HSPA8, LGALS1, NEDD8, NOP10, NPIPB3, NUTF2, OAZ1, PFN1, PRKDC, S100A11, S100A4, S100A6, SERF2, SNRPD2, SRGN, STK17A, SUB1, TIMP1, YWHAZ

Column: Supplementary_Data2.pdf-1-YWHAH
Genes (13): CST3, GAPDH, GDI2, GSTP1, LSM7, NDUFS8, POLR2J, RPL11, RPS7, SELENOT, TYROBP, VDAC3, VIM

Column: Supplementary_Data2.pdf-2-Gene
Genes (9): AP2S1, ARL6IP4, ATP6V0B, CALM3, CAPNS1, IMP3, PDCD6, PSMB4, SH3GLB1

Column: Supplementary_Data2.pdf-4-Gene_symbol
Genes (10): PSMA1, PSMA2, PSMA3, PSMA4, PSMA5, PSMA6, PSMA7, PSMB3, PSMB6, PSMB7
